Source: Rummagene, which extracts columns of genes from supplementary tables. Genes are given as human symbols even where the study used another organism, and not in the table's order.

Genes (9): BGN, FGF2, IL6, MFAP5, PLAT, POSTN, SEMA3C, SERPINE1, TIMP1
Column: 41419_2023_5947_MOESM23_ESM.xlsx-工作表1-Ligand_gene
Caption: biomarkers of different cells in the kidney as published in previous studies (Supplementary Table **22**)  Supplementary Table 21

Genes (14): CD44, CD63, EGFR, FGFR1, IL6ST, ITGA5, ITGB1, LRP1, NOTCH1, NRP1, NRP2, SDC2, SDC4, VLDLR
Column: 41419_2023_5947_MOESM23_ESM.xlsx-工作表1-Receptor_gene
Caption: biomarkers of different cells in the kidney as published in previous studies (Supplementary Table **22**)  Supplementary Table 21

Genes (7): C3, CCN1, FGG, GC, NPNT, SELENOP, SPP1
Column: 41419_2023_5947_MOESM16_ESM.xlsx-工作表1-Ligand_gene
Caption: revealed that SPP1 was involved in VDR/RXR activation and renal necrosis/cell death (Supplementary Tables **15**)  Supplementary Table 14

Genes (9): CALM1, CALM2, CALM3, FGF1, GDF15, SELENOP, SEMA5A, SPINK1, SPP1
Column: 41419_2023_5947_MOESM15_ESM.xlsx-工作表2-Ligand_gene
Caption: GC-LRP2 axis were only found in db/db mice (Fig. 5A, B; Supplementary Tables 13, **14**)  Supplementary Table 13

Genes (9): EGFR, FGFR3, FGFR4, ITGAV, ITGB1, LRP2, MET, MYLK, TGFBR2
Column: 41419_2023_5947_MOESM15_ESM.xlsx-工作表2-Receptorgene
Caption: GC-LRP2 axis were only found in db/db mice (Fig. 5A, B; Supplementary Tables 13, **14**)  Supplementary Table 13

Genes (22): ADAM17, ADAM9, APOC1, BMP4, BMP8A, COL4A3, CTF1, DKK3, EFNA5, EFNB1, FGF1, FGF9, GDF15, GNAI2, IL1RN, ITGB1BP1, JAG2, MFGE8, NRG2, SLIT2, WNT4, WNT7B
Column: 41419_2023_5947_MOESM19_ESM.xlsx-工作表1-Ligand_gene
Caption: normal individuals and T2D to validate SPP1 as the biomarker of DKD (Supplementary Table **18**)  Supplementary Table 17

Genes (41): ACVR2B, APLP2, BMPR1A, BMPR1B, BMPR2, CAV1, CD44, CD9, EGFR, EPHA1, EPHA2, ERBB3, ERBB4, FGFR1, FGFR2, FGFR3, FZD3, FZD5, FZD7, IGF1R, IL1R1, IL6ST, ITGA2, ITGAV, ITGB1, ITGB5, ITGB6, KREMEN1, NECTIN4, NOTCH1, NOTCH2, NOTCH3, PLXNA1, PLXNB1, PLXNB2, RHBDF2, TFRC, TGFBR1, TGFBR2, TNFRSF1A, VLDLR
Column: 41419_2023_5947_MOESM19_ESM.xlsx-工作表1-Receptor_gene
Caption: normal individuals and T2D to validate SPP1 as the biomarker of DKD (Supplementary Table **18**)  Supplementary Table 17

Paper: PMC10352247
